Paper: PMC8429409
Source: Rummagene, which extracts columns of genes from supplementary tables. Genes are given as human symbols even where the study used another organism, and not in the table's order.

Column: 18_2021_3902_MOESM1_ESM.docx-0-Human_Primers_Gene
Caption: Supplementary file1 (DOCX 24 KB)
Genes (9): CXCL8, IFI44, IFI6, IFIT1, IFIT2, IL6, ISG15, MX1, OAS1
